Paper: PMC12789820
Gene lists read by software from the paper's tables and supplementary files (Rummagene). Names were converted to human gene symbols, whatever the organism studied; row order is not kept.

Column: MI-2026-9097039.nxml-Table_3-Gene_ID; MI-2026-9097039.nxml-Table_3-Target_gene
Genes (6): ARF5 CYP26B1 ESRRA FKBP4 M6PR NDUFAF7
